Paper: PMC13791370
Source: Rummagene, which extracts columns of genes from supplementary tables. Genes are given as human symbols even where the study used another organism, and not in the table's order.

Column: JEX2-5-e70206-s001.docx-1-Name
Genes (493): FAM124B, N4BP3, CCDC88C, ART4, F2RL2, LRATD2, MTHFR, STC1, EPHB1, TM7SF2, LRR1, PDK4, CRTAC1, TCF19, BIRC5, BUB1B, MTHFS, PTGER4, KCNAB2, ORC6, PKMYT1, TSC22D3, MYBL2, SMAD1, RAD51, DHCR7, LTB, NR4A1, ZSCAN31, WASF2, GTSE1, NLGN2, CSMD3, EEF1A2, SGK1, HILPDA, C12orf75, ITPKB, MYLIP, GRAMD4, PLAT, CCDC85C, CREBRF, BICRAL, MMP10, NOTCH3, MEF2B, JMY, AMD1, TNFAIP3, KLF6, LRRC4, TSPAN18, EEIG1, INHBB, ZBTB9, BCL2L11, MT1M, ANGPT1, GREM1, ITGAX, ZFP36, IL33, TNFSF15, DDIT4, BDNF, HJURP, NID1, DEPP1, H2AC6, PIK3C2B, GCKR, KIF18A, ZFP36L2, CLK1, ALDOC, IL32, UBD, THSD4, PHF19, AFF2, HSPB6, RIN1, GBP1, CKS2, EFNB2, SPRY4, GUCY1A2, CENPI, NRK, TNFSF18, NR4A3, FOXO3, IER5L, GADD45A, CETP, SNED1, C8orf48, SKA3, DPP4, TP53I11, UBE2C, GADD45B, ITGA10, AURKB, REST, NR1D2, MARS2, CEP128, IFI27L2, HOXA5, GLRX, TMEM170B, F3, KIT, SOX4, AGRN, TGFBRAP1, FZD9, RND1, KCNN2, PCLAF, NEK2, KIFC1, EFNB3, PTCHD4, CDCA8, MCM8, GPX7, GTF2E1, SERTAD1, AKAP5, DIRAS3, ZFPM2, MGAT5B, FUT8, IGFBP3, DIPK2B, CDC25A, IL6, NR1D1, CSRNP1, KIF20A, KLF3, ARL4A, RRM2, TAGLN, EFNA1, CREG2, SORBS2, ZNF786, ABCA1, ZNF658, BHLHE40, PBK, TMEM156, SNRK, KIF23, MEF2D, RFLNA, ZNF655, PIM1, ATF3, FAM117A, ITPRIP, ITM2C, RFC2, PRMT2IP, FZD8, FANCI, BACH1, CRISPLD1, PARS2, PAPLN, GRIN2D, WNT9A, PIM3, PCDH7, HTR1B, PRR16, PCDHGB3, C2CD4B, TYMS, NQO1, RNLS, HCFC1R1, DUSP10, KLF9, SOCS1, HERPUD1, ADGRG4, C19orf33, DUSP1, CENPU, CIT, ISG20, IRS2, CCM2L, PRTFDC1, ABCB1, EPHA5, ABCC3, PHF21A, PGF, TRIM16, PPP1R16B, IQGAP3, BGN, BAMBI, HOPX, CDCA5, DNAJB9, SELE, ADGRL1, SMAD6, KANK1, PDE4B, COX7A1, DISC1, ADRB2, SPDYE2, NR4A2, MAMDC2, BAG2, USHBP1, ARHGAP28, TMOD1, NOS3, KLF2, ATAD2, CACNG7, C11orf96, TSC22D1, PIMREG, CYB5R2, DLGAP5, CDC6, CLMP, KSR1, CORO2B, PNRC1, CHRNA1, FAM53B, AIF1L, ARHGEF37, DLL4, ABHD3, MX1, VWF, SAT1, GINS1, DHRS9, PIEZO2, FOS, C2CD4A, CDKN1B, UBE2T, SOX18, TMEM106C, LOX, IRF2BP2, APOLD1, CPNE5, RACGAP1, NUF2, RASGRP3, TUBA8, BRIP1, ACYP1, KIF18B, PLK4, DYRK3, PARD3B, SLIT2, FOXC1, NID2, KCNJ2, GMFG, HAS3, LPAR1, H2BC12, CCNE2, SLC6A6, SPRED2, CDCA3, BMF, CLSPN, ESCO2, ATP2A3, MEST, RAB43, DNAJC9, HMGCS1, DDIT4L, GSDMC, ADRB1, LIMS4, PPP1R3B, HIC1, NUAK2, GLI3, PGBD3, ETS2, HMMR, RPS6KA2, AMPH, RIN2, CKAP2L, SHCBP1, DUSP23, CEP55, SCARF2, FBLN5, PSMC3IP, SLC12A2, ACP5, SOCS3, KRT15, LAMB3, FST, PRICKLE1, PDGFA, GMNN, ARRDC3, GSE1, KLK6, DKK1, OLAH, TCEA3, DDIT3, TP53I3, NFKBIA, GJA4, SLC35G2, SEZ6L2, PSMB8, CLCF1, ENTPD3, STK38L, KRT80, RSPO3, SPC25, TGIF1, RGS11, THBD, NR2F1, ICAM1, TMTC1, CXCR4, CCDC190, ZC3H12A, ANLN, FAM229A, EXO1, PCDH12, CDK1, CAVIN2, BTG1, IFRD1, DUSP5, CHST1, CAPG, RNASEH2A, RTL5, TRPC4, PER3, RHOB, REC8, CCDC81, GALNT12, CCNB2, ZNF628, RAD54L, NGEF, SPNS2, MKI67, KLHL15, ALDH1A2, DCN, SPAG5, MIDEAS, HLX, SEMA6B, SHISA2, LRRC4B, KIF4A, KIF22, MYZAP, A2M, EHD3, PKHD1L1, ITGB4, ICOSLG, ZNF862, EBI3, PALD1, VAT1L, PLEKHG1, ANKRD1, ABTB3, GIMAP8, PLVAP, SLC7A7, KLF4, ARRB1, C2CD2, NEXN, ZWINT, ID1, FANCG, EPC2, CENPW, CHST15, FSTL5, PRC1, CX3CL1, APLN, LMO2, IFI44, NRARP, MARCHF9, CCNA2, LY75-CD302, TACC3, MELK, EGR1, PRKD2, SERPINB2, KIF26A, JUNB, SH3TC2, NCAPH, FOXM1, CENPF, PLA2G4C, ENC1, MXD3, SEMA3G, HEY1, VWA1, MSANTD4, NAAA, CADM4, TGFBR3, ZC3H10, YOD1, SIK1, MYLK, FLRT2, SYNE2, IGFBP6, CELSR1, ADGRF5, HAPLN3, UAP1, TNFRSF9, MCM10, TPX2, FABP4, DAGLA, SLC7A14, ADIRF, ACTC1, SPSB1, FUT1, NAB2, F2RL1, IQCJ-SCHIP1, CDC45, ACKR3, IER3, ARHGAP39, CXCL2, ZNF521, TMCC3, PHLDB2, PTPRS, NCAPG, FSTL1, CENPK, FANCA, ID3, SNAI1, NEDD9, YPEL2, MTUS1, POU2F2, RASA4, PLEK2, FAM117B, HES1, RIPK3, CD34
